Gene lists read by software from the paper's tables and supplementary files (Rummagene). Names were converted to human gene symbols, whatever the organism studied; row order is not kept.

Genes (34): ACVR2A, AQP3, ASB5, CLEC2B, COL14A1, CRABP2, CYRIA, EBF1, FLRT2, FRAS1, GADD45B, GATA3, GLDN, IL7, INSIG1, KLF10, LIMS3, MBP, MN1, MOCOS, NAMPT, NFIB, PCOLCE2, PDE3B, PEAR1, PIEZO2, RCN3, RFX3, SGCG, SIPA1L2, SPON2, TNXB, VIT, ZNF521
Column: bgn232.nxml--Gene_symbol
Caption: divided into two groups: NAFs upregulated genes and CAFs upregulated genes (Tables I and **II**)  CAFs upregulated genesZFPM2IGFBP3SLC19A2MFAP5ID4PCTK2STEAP1SLC27A6CA12EGR3DOK5L1MS1SOCS3KLF9ALDH1A3FGF9ANKRD10IRF2BP2CCDC8EYA1ARIH1MYLIPFNBP1LCLDN11GPC6NFIAPDE4DIPKCNK1B4GALT1RBMS1MEIS1PDE4DSH3D19SPAG9CXCL12NFKBIZ

Genes (35): ALDH1A3, ANKRD10, ARIH1, B4GALT1, CA12, CCDC8, CDK17, CLDN11, CXCL12, DOK5, EGR3, EYA1, FGF9, FNBP1L, GPC6, ID4, IGFBP3, IRF2BP2, KCNK1, KLF9, MEIS1, MFAP5, MYLIP, NFIA, NFKBIZ, PDE4D, PDE4DIP, RBMS1, SH3D19, SLC19A2, SLC27A6, SOCS3, SPAG9, STEAP1, ZFPM2
Column: bgn232.nxml--Gene_symbol_1

Paper: PMC2639035
